Gene lists read by software from the paper's tables and supplementary files (Rummagene). Names were converted to human gene symbols, whatever the organism studied; row order is not kept.

Genes (73): ACHE, ADRA1A, ADRA1B, ADRA1D, ADRB1, ADRB2, AR, ATP5F1B, BAX, BCL2, BIRC5, CA2, CALM3, CAMK2G, CASP3, CASP8, CCNA2, CDC25A, CDC25B, CDK1, CDK2, CHEK1, CHRM1, CHRM2, CHRM3, CHRM4, CHRM5, CHRNA7, CSK, CTSD, CYP19A1, DPEP1, DPP4, DRD1, ESR1, ESR2, F7, GABRA1, GSK3B, HSD3B1, HSD3B2, HTR3A, IL4, JUN, KCNH2, KDR, LHCGR, LTA4H, MAOB, MAPK10, MAPK14, NCOA1, NCOA2, NOS2, OPRD1, OPRM1, PARP1, PDE3A, PIM1, PKIA, PPARG, PRKCB, PRSS1, PTGS1, PTGS2, RXRA, RXRB, SCN5A, SIRT1, SLC6A3, SLC6A4, TNFRSF11B, WEE1
Column: medi-103-e36722-s030.docx-0-Target_names

Genes (76): CYP1A2, CYP1B1, CYP3A4, DCAF5, DIO1, DUOX2, E2F1, E2F2, EGF, ELK1, ERBB2, ERBB3, F3, GJA1, GSTM1, GSTM2, GSTP1, HAS2, HERC5, HIF1A, HK2, HSF1, HSPA5, HSPB1, ICAM1, IFNG, IGF2, IGFBP3, IL10, IL1A, INSR, IRF1, MGAM, MMP1, MMP2, MMP3, MPO, MYC, NCF1, NFKBIA, NKX3-1, NOS3, NPEPPS, NR1I2, NR1I3, ODC1, PCOLCE, PGR, PLAT, PLAU, POLD1, PON1, POR, PPARA, PRKCA, PSMD3, PTEN, PTGER3, RAF1, RASA1, RASSF1, RUNX1T1, RUNX2, SELE, SLC2A4, SOD3, SPP1, STAT1, SULT1E1, THBD, TOP1, TOP2A, TP53, VCAM1, VEGFA, XDH
Column: medi-103-e36722-s030.docx-0-Target_names_1

Genes (75): ABCG2, ACAA2, ACACA, ACP3, AHR, AHSA1, AKR1B1, AKT1, ALDH2, ALOX5, BATF2, BCL2L1, BMP2, CASP9, CAT, CAV1, CCL2, CCNB1, CCND1, CD40LG, CDK4, CDKN1A, CDKN2A, CHEK2, CHUK, CLDN4, COL1A1, COL3A1, CRP, CXCL10, CXCL11, CXCL2, CXCL8, CYP1A1, EGFR, EIF6, FOS, FOSL2, GABPA, GPER1, HMOX1, IL1B, IL2, IL25, IL33, IL6, JUNB, JUND, KEAP1, MAPK1, MAPK3, MAPK8, MMP9, NFE2L2, NFKB1, NQO1, NR3C1, PCNA, PIK3CA, PIK3CB, PIK3CD, PIK3CG, PIK3R1, PPARD, RB1, RELA, SERPINE1, SOD1, SQSTM1, SRC, STAT3, TGFB1, TNF, TTR, WDR7
Column: medi-103-e36722-s030.docx-0-Target_names_2

Genes (74): ABCB11, ABCC2, ABCG5, ABCG8, ADAMTS4, ADIPOQ, ADORA1, AKR1C3, APOE, APP, BACE1, BAK1, CA12, CA14, CA3, CA4, CA7, CA9, CHRNA2, COL2A1, CYP11B1, CYP11B2, DHCR24, EIF2AK3, EPHX1, F2, FLT3, GLS, GRIA2, GSTA2, HSP90AA1, ICMT, IKBKB, KIF11, MAP2, MAP2K7, MCL1, MDM2, MMP13, MTOR, NLRP3, NOX4, NR1H2, NR1H3, NR1H4, NR3C1, NR3C2, PCP4, PDCD1, PDE5A, PKD2, PPP3CA, PRKACA, PRKCG, PRKDC, RPL17, RPS6KA3, SERTAD1, SLC2A1, SLC6A2, SLPI, SP7, SREBF1, SREBF2, TBXAS1, TGM2, TIGAR, TLR4, TNFAIP6, TNFRSF10B, TNFRSF1B, TP53, TREM2, VDR
Column: medi-103-e36722-s030.docx-0-Target_names_3

Genes (49): ABCC2, ABCG2, ACACA, ADAMTS4, ADIPOQ, ADRA1A, ADRB2, AHR, AHSA1, AKT1, ALDH2, ALOX5, APOE, APP, AR, BAK1, BAX, BCL2, BCL2L1, BIRC5, BMP2, CA2, CA3, CALM3, CASP3, CASP8, CASP9, CAT, CAV1, CCL2, CCNB1, CCND1, CD40LG, CDK1, CDK2, CDK4, CDKN1A, CDKN2A, CHEK2, CHRM3, CHRNA7, CHUK, CLDN4, COL1A1, COL2A1, CRP, CSK, CTSD, CXCL10
Column: medi-103-e36722-s032.docx-0-Targets_name

Genes (49): JUN, JUNB, JUND, KDR, KEAP1, MAP2K7, MAPK1, MAPK10, MAPK14, MAPK3, MAPK8, MCL1, MDM2, MMP1, MMP13, MMP2, MMP3, MMP9, MPO, MTOR, MYC, NCF1, NCOA1, NFE2L2, NFKB1, NFKBIA, NLRP3, NOS2, NOS3, NOX4, NQO1, NR1I2, NR1I3, NR3C1, ODC1, PARP1, PCNA, PDCD1, PDE3A, PGR, PIK3CA, PIK3CB, PIK3CD, PIK3CG, PIK3R1, PIM1, PKD2, PLAT, PLAU
Column: medi-103-e36722-s032.docx-0-Targets_name_1

Genes (49): CXCL11, CXCL2, CXCL8, CYP19A1, CYP1A1, CYP1A2, CYP3A4, DPEP1, DPP4, E2F2, EGF, EGFR, ERBB2, ERBB3, ESR1, ESR2, F2, F3, FLT3, FOS, GABPA, GJA1, GLS, GPER1, GSK3B, GSTM1, GSTM2, GSTP1, HIF1A, HK2, HMOX1, HSP90AA1, HSPA5, HSPB1, ICAM1, IFNG, IGF2, IGFBP3, IKBKB, IL10, IL1A, IL1B, IL2, IL25, IL33, IL4, IL6, INSR, IRF1
Column: medi-103-e36722-s032.docx-0-Targets_name_2

Genes (48): EIF2AK3, HAS2, NR3C2, POLD1, PON1, PPARA, PPARD, PPARG, PRKCA, PRKCB, PTEN, PTGS1, PTGS2, RAF1, RB1, RELA, RPL17, RPS6KA3, RUNX2, RXRA, SELE, SERPINE1, SIRT1, SLC2A1, SLC6A2, SLPI, SOD1, SOD3, SPP1, SQSTM1, SRC, STAT1, STAT3, TGFB1, TGM2, THBD, TLR4, TNF, TNFRSF10B, TNFRSF11B, TNFRSF1B, TP53, TREM2, TTR, VCAM1, VDR, VEGFA, XDH
Column: medi-103-e36722-s032.docx-0-Targets_name_3

Genes (588): A1CF, A2M, AAAS, ABCA1, ABCA4, ABCB1, ABCC11, ABCC2, ABCC3, ABCC4, ABCC5, ABCC6, ABCC8, ABCC9, ABCF1, ABCG1, ABCG2, ABHD6, ABO, ACACA, ACAD8, ACADM, ACADS, ACAN, ACE, ACKR3, ACOT7, ACOXL, ACP1, ACP5, ACR, ACSBG1, ACTA2, ACTB, ACTBL2, ACTG1, ACTG2, ACTN1, ACVR2A, ADA, ADA2, ADAD1, ADAM10, ADAM11, ADAM15, ADAM17, ADAM8, ADAMTS12, ADAMTS3, ADAMTS4, ADAMTS5, ADAMTS7, ADAMTS9, ADAR, ADARB1, ADCYAP1R1, ADGRE2, ADGRE5, ADGRG1, ADI1, ADIPOQ, ADIPOR1, ADIPOR2, ADK, ADM, ADORA2A, ADORA3, ADRA1A, ADRA2B, ADRB2, ADRB3, ADRM1, ADSL, AFF1, AFF3, AFP, AGBL2, AGBL3, AGER, AGPAT1, AGT, AGTR1, AGTR2, AGXT2, AHI1, AHNAK, AHR, AHSA1, AHSG, AICDA, AIF1, AIFM2, AIM2, AIMP1, AIMP2, AIRE, AKAP12, AKIRIN2, AKR1D1, AKT1, AKT2, ALB, ALCAM, ALDH16A1, ALDH1A1, ALDH1A2, ALDH1A3, ALDH2, ALOX12, ALOX15, ALOX5, ALOX5AP, ALPK1, ALPL, ALPP, ALX4, AMACR, AMD1, AMH, AMOT, AMPD1, AMPD2, ANG, ANGPT1, ANGPT2, ANGPTL4, ANK1, ANKH, ANKRD55, ANO8, ANP32B, ANPEP, ANXA1, ANXA2, ANXA3, ANXA4, ANXA5, ANXA6, AOC1, AP2S1, AP5B1, APAF1, APC, APCS, APLN, APOA1, APOA2, APOB, APOBEC3C, APOE, APOL6, APOM, APP, APRT, AQP1, AQP9, AR, ARC, ARCN1, AREG, ARG1, ARG2, ARHGAP24, ARHGEF2, ARHGEF25, ARHGEF5, ARHGEF7, ARID5B, ARK2N, ARL15, ARMH1, ARPC1A, ARRB1, ARRB2, ASAH1, ASB15, ASCC1, ASF1A, ASIC1, ASIC3, ASIP, ASPA, ASPM, ASPN, ASPSCR1, ASRGL1, ATAT1, ATF2, ATF3, ATF6B, ATF7IP, ATG16L1, ATG5, ATIC, ATM, ATN1, ATOH1, ATP1A1, ATP1A4, ATP6V1G1, ATP6V1G2, ATP6V1H, ATP7A, ATP7B, ATR, ATRIP, ATRNL1, ATXN2, AURKA, AZGP1, B3GAT1, B3GNT2, B3GNT9, B4GALT1, B4GALT7, BABAM2, BACE2, BACH2, BAG6, BAIAP2, BAIAP2L1, BAK1, BANK1, BANP, BATF, BAX, BAZ1B, BBC3, BCAS3, BCHE, BCKDHA, BCL2, BCL2A1, BCL2L1, BCL2L11, BCL2L12, BCL2L15, BCL3, BCL6, BCL7B, BCR, BCS1L, BDKRB2, BDNF, BECN1, BEST1, BET1, BGLAP, BGN, BHLHE41, BIRC2, BIRC3, BIRC5, BLK, BMAL1, BMAL2, BMP10, BMP2, BMP4, BMP5, BMP6, BMS1, BMX, BPI, BRAF, BRD1, BRD2, BRD3, BRD4, BRS3, BSG, BTG3, BTK, BTLA, BTN1A1, BTNL2, C1QTNF3, C1QTNF6, C2, C3, C3AR1, C4A, C4B, C4B_2, C5, C5AR1, C6orf47, C9orf72, CA1, CA2, CA3, CABIN1, CACNA1S, CALCRL, CALD1, CALHM6, CALM1, CALM2, CALM3, CALR, CAMKMT, CAMP, CAPG, CAPRIN1, CARD8, CARD9, CARMIL1, CASC3, CASP1, CASP10, CASP12, CASP3, CASP5, CASP7, CASP8, CASP9, CASR, CAST, CASTOR1, CAT, CAV1, CAV2, CAVIN2, CBLIF, CBLL2, CCDC134, CCDC88C, CCHCR1, CCK, CCKBR, CCL1, CCL11, CCL13, CCL14, CCL17, CCL18, CCL19, CCL2, CCL20, CCL21, CCL22, CCL23, CCL24, CCL25, CCL26, CCL27, CCL28, CCL3, CCL3L1, CCL4, CCL4L1, CCL4L2, CCL5, CCL7, CCL8, CCN1, CCN2, CCN4, CCN5, CCN6, CCNB1, CCND1, CCNG2, CCR1, CCR10, CCR2, CCR3, CCR4, CCR5, CCR6, CCR7, CCR9, CCRL2, CCT3, CD109, CD14, CD160, CD163, CD19, CD1C, CD1D, CD2, CD209, CD22, CD226, CD244, CD247, CD248, CD27, CD274, CD276, CD28, CD2AP, CD34, CD36, CD38, CD3E, CD4, CD40, CD40LG, CD44, CD46, CD47, CD48, CD5, CD55, CD58, CD59, CD6, CD63, CD68, CD69, CD70, CD74, CD79A, CD80, CD82, CD83, CD84, CD86, CD8A, CD9, CD93, CDA, CDAN1, CDC42, CDC42EP1, CDC42EP3, CDC73, CDCA5, CDCP1, CDH11, CDK1, CDK2, CDK2AP2, CDK4, CDK5R1, CDK5RAP2, CDK6, CDK7, CDKAL1, CDKN1A, CDKN1B, CDKN2A, CDKN2C, CDKN2D, CDKN3, CDSN, CEACAM8, CEBPB, CEBPD, CELF2, CEMIP, CENPE, CEP70, CEP89, CFAP20DC, CFB, CFDP1, CFH, CFLAR, CFTR, CGA, CGAS, CHAT, CHD7, CHEK2, CHGA, CHI3L1, CHID1, CHN2, CHP1, CHRM3, CHRNA7, CHST3, CHST4, CHUK, CIAO1, CIAO3, CIB1, CIC, CIITA, CILP, CIP2A, CIRBP, CISH, CIZ1, CLCNKB, CLDN1, CLDN4, CLDN6, CLDN7, CLEC10A, CLEC12A, CLEC16A, CLEC1B, CLEC4A, CLEC4E, CLEC5A, CLEC6A, CLEC7A, CLIC1, CLN8, CLNK, CLOCK, CLSTN2, CLTA, CLU, CLYBL, CMKLR1, CNIH2, CNN2, CNR1, CNR2, CNTFR, CNTN2, CNTN5, CNTRL, COASY, COG2, COG6, COL11A2, COL12A1, COL18A1, COL1A1, COL1A2, COL2A1, COL4A1, COL4A5, COL9A2, COLQ, COMMD1, COMP, CORIN, COTL1, COX5A, COX8A, CP, CPA1, CPA4, CPAP, CPB1, CPB2, CPOX, CPQ, CR1, CR2, CRABP1, CRABP2, CREB1, CREB3, CREBBP, CREBRF, CREG1, CRH, CRHR1, CRHR2, CRIP3, CRISP2, CRISP3, CRK, CRKL, CRP, CRYGD, CSE1L, CSF1, CSF1R, CSF2, CSF2RA, CSF3, CSF3R, CSK, CSMD3, CSNK1E, CSNK2B, CSRP3, CST3, CST7, FLVCR2, HMCN1, LRP6, MT-CO1, MT-CO2, PPP1R12C, PRPS1, QTGAL, SEC23B, SPATA31H1
Column: medi-103-e36722-s031.docx-0-Targets_name

Genes (555): CSTF3, CTH, CTHRC1, CTIF, CTLA4, CTNNB1, CTRB1, CTSB, CTSC, CTSD, CTSK, CTSL, CTSS, CUL1, CUL5, CUX1, CUX2, CX3CL1, CX3CR1, CXCL1, CXCL10, CXCL11, CXCL12, CXCL13, CXCL16, CXCL2, CXCL3, CXCL5, CXCL6, CXCL8, CXCL9, CXCR1, CXCR2, CXCR3, CXCR4, CXCR5, CXCR6, CYB5A, CYBA, CYBB, CYCS, CYLD, CYP17A1, CYP19A1, CYP1A1, CYP1A2, CYP21A2, CYP26A1, CYP26B1, CYP2B6, CYP2C19, CYP2C8, CYP2D6, CYP2E1, CYP2R1, CYP3A4, CYP3A5, CYP4F3, CYP4V2, CYP7A1, CYP7B1, CYRIB, CYSLTR1, DARS2, DAXX, DBP, DBR1, DCC, DCDC2C, DCK, DCLK3, DCLRE1C, DCTN4, DCTN6, DDA1, DDAH1, DDAH2, DDIT4, DDR1, DDR2, DDX39A, DDX39B, DDX6, DECR1, DEDD, DEF6, DEFA1, DEFA3, DEK, DENND1A, DGKQ, DHCR7, DHFR, DHODH, DHX16, DHX32, DHX40, DICER1, DKK1, DKK2, DKK3, DLEU7, DLG2, DLL1, DMD, DNAH8, DNAJA2, DNAJB1, DNAJB4, DNAJB6, DNAJC14, DNASE1, DNASE1L3, DNASE2, DNER, DNM1L, DNMT1, DNMT3B, DNTT, DOCK2, DOT1L, DPEP1, DPP4, DR1, DRD2, DRD5, DSPP, DST, DUSP1, DUSP2, DUSP22, DUSP8, DVL2, DYRK1A, E2F2, EBAG9, EBF3, EBI3, EBNA1BP2, EBP, EDN1, EDNRA, EDNRB, EFEMP1, EFEMP2, EFHC2, EFNB1, EFNB2, EGF, EGFL8, EGFR, EGLN1, EGR1, EGR2, EHMT1, EHMT2, EIF2AK2, EIF4E, EIF4EBP1, EIF4G1, ELANE, ELAVL1, ELAVL2, ELF3, ELK3, ELMO1, ELN, EMCN, EMD, ENG, ENGASE, ENHO, ENO1, ENOX1, ENPP1, ENPP2, ENTPD1, EOMES, EPAS1, EPB41L5, EPB42, EPHA1, EPHA3, EPHB1, EPHB2, EPO, ERAP2, ERBB2, ERBB3, ERCC2, EREG, ERG, ERICH1, ERV3-1, ESR1, ESR2, ESRRB, ETFA, ETS1, ETS2, EXOC4, EXOSC1, EXT1, EZH2, F10, F2, F2R, F2RL1, F3, F5, F9, FABP5, FADD, FADS1, FADS2, FAM107A, FAM167A, FAM53A, FAM53B, FAP, FAS, FASLG, FAT1, FBL, FBXO2, FBXO22, FBXW8, FCER2, FCGR1A, FCGR2A, FCGR2B, FCGR2C, FCGR3A, FCGR3B, FCGRT, FCN1, FCN2, FCRL3, FCRL4, FCRLA, FGB, FGD1, FGF1, FGF13, FGF2, FGF21, FGF23, FGF4, FGF7, FGF9, FGFR1, FGFR2, FGFR3, FHL1, FHL2, FHL5, FIP1L1, FKBP5, FLACC1, FLG, FLNA, FLNB, FLT1, FLT3, FLT3LG, FLT4, FMR1, FN1, FNDC4, FOLR1, FOLR2, FOS, FOSB, FOSL1, FOXA2, FOXC1, FOXJ1, FOXJ3, FOXO1, FOXO3, FOXO4, FOXP1, FOXP3, FPGS, FPR1, FPR2, FRK, FRZB, FSCN1, FST, FSTL1, FSTL3, FSTL4, FTL, FTO, FURIN, FUT4, FXYD2, G0S2, G3BP1, G6PC1, GAB2, GABBR1, GABBR2, GABPA, GAD2, GADD45A, GADD45B, GADD45GIP1, GALNT18, GALNT3, GAPDH, GARS1, GART, GAS6, GAST, GATA1, GATA2, GATA3, GATA4, GC, GCFC2, GCG, GCH1, GCHFR, GCK, GCKR, GCLC, GCM2, GDAP1, GDE1, GDF11, GDF15, GDF2, GDF5, GDNF, GDPD5, GEM, GFRA1, GGCT, GGH, GGT1, GGT6, GGTLC1, GGTLC3, GH1, GHRH, GHRL, GHSR, GIN1, GIT2, GJA1, GLB1, GLCCI1, GLI1, GLI2, GLP1R, GLRA3, GLS, GNA11, GNA12, GNAQ, GNB3, GNL1, GNS, GORASP1, GP6, GPANK1, GPATCH8, GPBAR1, GPC1, GPC5, GPER1, GPI, GPLD1, GPN1, GPR15, GPR3, GPR39, GPR42, GPR65, GPRC5A, GPSM3, GPT, GPX1, GRAP2, GRB2, GREM1, GRHL3, GRIA1, GRIK4, GRK1, GRK2, GRK5, GRK6, GRN, GRP, GRPR, GSDMB, GSDME, GSK3B, GSN, GSTK1, GSTM1, GSTM2, GSTP1, GSTT1, GTF2H1, GTF2I, GTF2IRD1, GTF3C2, GUSB, GYS1, GZMA, GZMB, GZMM, H1-2, H1-6, H2AC1, H2AC4, H2AC6, H2BC1, H2BC12L, H2BC4, H3C2, H4C1, H4C11, H4C12, H4C13, H4C14, H4C15, H4C2, H4C3, H4C4, H4C5, H4C6, H4C8, H4C9, HAGH, HAMP, HAPLN1, HARS1, HARS2, HAS1, HAS3, HAVCR1, HAVCR2, HCLS1, HCRTR1, HDAC1, HDAC3, HDAC4, HDAC5, HDAC6, HDAC9, HDC, HDGF, HECTD4, HES1, HESX1, HEXA, HEXB, HFE, HGF, HHIP, HIF1A, HIP1, HIPK2, HIVEP3, HK1, HK2, HLA-A, HLA-B, HLA-C, HLA-DMA, HLA-DMB, HLA-DOA, HLA-DOB, HLA-DPA1, HLA-DPB1, HLA-DQA1, HLA-DQA2, HLA-DQB1, HLA-DQB2, HLA-DQB3, HLA-DRA, HLA-DRB1, HLA-DRB3, HLA-DRB4, HLA-DRB5, HLA-E, HLA-G, HLF, HMGA2, HMGB1, HMGCR, HMMR, HMOX1, HNF1A, HNF1B, HNF4G, HNRNPA2B1, HNRNPC, HNRNPDL, HOOK1, HOOK2, HOXB2, HOXC6, HOXD10, HOXD11, HOXD13, HOXD4, HOXD9, HP, HPGDS, HPN, HPRT1, HPSE, HRAS, HRG, HRH4, HSD11B1, HSD11B2, HSD17B6, HSD17B8, HSP90AA1, HSP90B1, HSPA14, HSPA1A, HSPA1B, HSPA1L, HSPA4, HSPA5, HSPA8, HSPB1, HSPB2, HSPB3, HSPB8, HSPBP1, HSPD1, HTD2, HTR1A, HTR2A, HTRA1, HYAL2, IAPP, LDHD, LMNA, LOC102724197, PFKM, PRPS1, REN, RIGI, SEC61A1, UMOD
Column: medi-103-e36722-s031.docx-0-Targets_name_1

Genes (448): BLTP1, IBTK, ICA1, ICAM1, ICAM3, ICOS, ICOSLG, ID1, IDO1, IDO2, IER3, IFI16, IFI27, IFI35, IFI44, IFI44L, IFIH1, IFIT1, IFIT2, IFNA1, IFNA13, IFNB1, IFNG, IFNGR1, IFNGR2, IFNL1, IFNL2, IFNLR1, IFT172, IGF1, IGF1R, IGF2, IGFBP1, IGFBP3, IGFBP4, IGFBP5, IGFBP6, IGFBP7, IGH, IGLON5, IKBKB, IKBKE, IKZF2, IKZF3, IL10, IL10RA, IL10RB, IL11, IL11RA, IL12A, IL12B, IL12RB1, IL12RB2, IL13, IL15, IL15RA, IL16, IL17A, IL17B, IL17D, IL17F, IL17RA, IL17RC, IL17RD, IL18, IL18BP, IL18R1, IL18RAP, IL19, IL1A, IL1B, IL1R1, IL1R2, IL1RAP, IL1RAPL1, IL1RN, IL2, IL20, IL20RA, IL20RB, IL21, IL21R, IL22, IL22RA1, IL23A, IL23R, IL24, IL25, IL26, IL27, IL27RA, IL2RA, IL2RB, IL2RG, IL3, IL32, IL33, IL34, IL36B, IL37, IL38, IL4, IL4I1, IL4R, IL5, IL5RA, IL6, IL6R, IL6ST, IL7, IL7R, IL9, IL9R, ILF3, IMPACT, INHBA, INHBC, INHBE, INPP5D, INPP5K, INS, INSR, INSRR, INTS4, IP6K3, IRAK1, IRAK2, IRAK3, IRAK4, IRF1, IRF3, IRF4, IRF5, IRF8, IRS1, IRX1, IRX5, ISG15, ISG20, ISL1, ISYNA1, ITCH, ITGA1, ITGA2, ITGA2B, ITGA4, ITGA5, ITGA6, ITGA9, ITGAE, ITGAL, ITGAM, ITGAV, ITGAX, ITGB1, ITGB2, ITIH1, ITIH4, ITPR2, ITPR3, ITSN1, IVNS1ABP, JAG1, JAK1, JAK2, JAK3, JAM2, JAM3, JAZF1, JTB, JUN, JUNB, JUND, KANK4, KAT2A, KAT5, KAT7, KCNA4, KCNIP3, KCNJ1, KCNMA1, KCNQ1, KDM6A, KDM6B, KDR, KEAP1, KHDRBS1, KHSRP, KIDINS220, KIF26B, KIF5A, KIFBP, KIR2DL1, KIR2DL2, KIR2DL3, KIR2DL5A, KIR2DL5B, KIR2DS1, KIR2DS2, KIR2DS3, KIR2DS4, KIR2DS5, KIR3DL1, KIR3DL2, KIR3DS1, KIT, KITLG, KL, KLF12, KLF2, KLF4, KLF6, KLK1, KLK3, KLRB1, KLRC1, KLRC2, KLRC4-KLRK1, KLRD1, KLRK1, KMT2A, KNG1, KPNA1, KPNA2, KRIT1, KRT13, KRT16, KRT20, KRT5, KRT7, KRT8, KRTAP5-9, KRTCAP3, KYNU, LAG3, LAIR1, LAIR2, LAMA3, LAMP3, LAMTOR2, LANCL1, LARS1, LARS2, LAT, LATS2, LBH, LBP, LBR, LCAT, LCE3B, LCE3C, LCK, LCN2, LDHD, LDLR, LECT2, LEP, LGALS1, LGALS2, LGALS3, LGALS3BP, LGALS8, LGALS9, LHFPL3, LHX2, LIF, LIFR, LIG4, LILRA1, LILRA2, LILRA3, LILRB1, LILRB2, LILRB3, LINC02210-CRHR1, LMLN, LMNA, LNPEP, LOC102723407, LOC102724197, LOC102724334, LOC102724971, LOC102725035, LOC105379528, LOC107987462, LONP1, LOX, LOXL2, LPA, LPAR1, LPAR2, LPAR3, LPIN2, LRAT, LRG1, LRIG1, LRIT1, LRP1, LRP2, LRP5, LRP6, LRPAP1, LRPPRC, LRRC18, LRRC31, LSP1, LST1, LTA, LTB, LTB4R, LTB4R2, LTBR, LVRN, LY6G5B, LY6G5C, LY6G6C, LY6G6D, LY6G6F, LY96, LYVE1, LYZ, MAB21L2, MACIR, MACROD1, MAF, MAGEE1, MAGI3, MAL, MALT1, MANF, MAP1LC3A, MAP1LC3B, MAP2K1, MAP2K4, MAP2K7, MAP3K11, MAP3K2, MAP3K3, MAP3K4, MAP3K5, MAP3K7, MAP4K2, MAP4K3, MAPK1, MAPK10, MAPK13, MAPK14, MAPK3, MAPK6, MAPK8, MAPK9, MAPT, MARCHF1, MARCKS, MARCO, MARF1, MARK1, MARK2, MASP1, MASP2, MAST3, MBD2, MBD4, MBL2, MBNL1, MBP, MCAM, MCCD1, MCL1, MDC1, MDGA2, MDK, MDM2, MDM4, MECOM, MECP2, MEFV, MEN1, MEPE, MERTK, MET, METTL3, MFAP1, MFAP4, MFN2, MGARP, MGAT5, MIA, MIA3, MIB1, MICA, MICB, MIF, MINDY4, MIP, MITF, MKI67, MLXIP, MLXIPL, MME, MMEL1, MMP1, MMP10, MMP12, MMP13, MMP14, MMP15, MMP16, MMP17, MMP19, MMP2, MMP20, MMP25, MMP3, MMP7, MMP8, MMP9, MMRN1, MNAT1, MOBP, MOG, MOK, MON2, MOS, MPG, MPIG6B, MPO, MPP1, MPV17, MRC1, MRE11, MRPL17, MRPL33, MS4A1, MSC, MSH2, MSH3, MSH5, MSH6, MSI1, MSMB, MSRA, MST1, MTR, MUC1, NAA10, RPS19, SLC60A2
Column: medi-103-e36722-s031.docx-0-Targets_name_2

Genes (585): CDSN, COL6A1, COXFA4L2, CX3CL1, DNAJB11, GNE, MSTN, MT-ND1, MT1B, MTA1, MTDH, MTF1, MTHFR, MTMR3, MTNR1B, MTOR, MTR, MTRR, MTTP, MTX1, MUC1, MUC17, MUC2, MUC22, MUC3A, MUC3B, MUC4, MUC5AC, MUC5B, MUCL3, MUL1, MUTYH, MX1, MYBBP1A, MYC, MYCN, MYD88, MYDGF, MYO18B, MYO9B, N4BP1, NAA25, NADSYN1, NAF1, NALCN, NAMPT, NAT10, NAT2, NAT8, NAV2, NBN, NCAM1, NCF1, NCF2, NCF4, NCKIPSD, NCOA1, NCOA3, NCOA5, NCOR1, NCR3, NDST1, NDUFA13, NDUFA7, NDUFS3, NEBL, NECAB2, NEDD9, NELFCD, NELFE, NELL1, NEU1, NEU3, NFAT5, NFATC1, NFATC2, NFE2L2, NFIA, NFIL3, NFKB1, NFKBIA, NFKBIB, NFKBIE, NFKBIL1, NFYA, NGF, NHS, NIPAL1, NKAP, NKAPL, NKX2-1, NLRC3, NLRC5, NLRP1, NLRP2, NLRP3, NLRP6, NLRX1, NME1, NMNAT3, NMT1, NNAT, NOD1, NOD2, NONO, NOS1, NOS2, NOS3, NOTCH1, NOTCH2, NOTCH3, NOTCH4, NOX4, NPAS2, NPC2, NPPA, NPPB, NPSR1, NQO1, NR1I2, NR1I3, NR1I4, NR2C2, NR2F1, NR3C1, NR4A1, NR4A2, NR4A3, NRBP1, NRG4, NRM, NRP1, NRSN1, NRXN2, NT5C2, NT5E, NTN1, NTRK1, NUCB2, NUDT11, NUDT17, NUMB, NUP35, NUP62, NUP88, NUP98, NXF1, NXPH4, OAZ1, OCLN, ODC1, ODF1, OGG1, OLIG3, OLR1, OPN1LW, OPRK1, OR12D3, OR2AG1, OR2H2, OR5V1, ORAI1, ORC4, ORMDL3, OS9, OSCAR, OSCP1, OSM, OSMR, OVOL1, OXA1L, P2RX1, P2RX2, P2RX3, P2RX4, P2RX5, P2RX6, P2RX7, P2RY1, P2RY11, P2RY12, P2RY2, P4HB, PADI2, PADI3, PADI4, PADI6, PAEP, PAG1, PAK1, PAK3, PAM, PANK2, PAPOLA, PARD6A, PARP1, PARP2, PARP9, PAX5, PBOV1, PBX2, PCBP1, PCBP4, PCDH15, PCLAF, PCNA, PCNP, PCSK1, PCSK6, PCSK9, PCYT1A, PDC, PDCD1, PDCD1LG2, PDCD5, PDE10A, PDE1C, PDE2A, PDE3A, PDE4A, PDE4D, PDE7A, PDGFD, PDGFRA, PDGFRB, PDIA3, PDK1, PDLIM3, PDLIM7, PDPK1, PDPN, PDS5A, PDZK1, PEBP1, PECAM1, PELP1, PER2, PER3, PF4, PFKFB3, PFKM, PGBD1, PGF, PGK1, PGLYRP1, PGM1, PGR, PHACTR3, PHEX, PHF19, PHLDB1, PHRF1, PHTF1, PI3, PIEZO1, PIGR, PIK3CA, PIK3CB, PIK3CD, PIK3CG, PIK3R1, PIK3R2, PIK3R3, PIM1, PIM2, PIN1, PIR, PITX2, PIWIL1, PIWIL2, PIWIL4, PKD1, PKD2, PKD2L1, PKN1, PLA2G10, PLA2G1B, PLA2G2A, PLA2G4A, PLAAT4, PLAT, PLAU, PLAUR, PLB1, PLCG2, PLCL1, PLCL2, PLD1, PLD3, PLD4, PLEK, PLEKHM2, PLEKHO1, PLG, PLK1, PLK3, PLTP, PML, PNP, PNPLA2, POLD1, POLDIP2, POLG2, POLR3C, POMC, PON1, PON2, POSTN, POT1, POTEF, POTEM, POU1F1, POU2AF1, POU2F1, POU2F2, POU3F1, POU5F1, PPAN, PPAN-P2RY11, PPARA, PPARD, PPARG, PPARGC1B, PPBP, PPCDC, PPIA, PPIG, PPIL4, PPM1A, PPM1D, PPM1G, PPP1R10, PPP1R11, PPP1R15A, PPP1R1A, PPP1R2C, PPT2, PRAM1, PRAP1, PRCP, PRDM1, PRDM10, PRDM16, PRDM8, PRDX2, PRDX5, PRDX6, PRELP, PRF1, PRG4, PRKAG2, PRKCA, PRKCB, PRKCH, PRKCQ, PRKCZ, PRKG2, PRKN, PRL, PRMT1, PRMT5, PROC, PROM1, PROP1, PRORP, PRPS1, PRR12, PRRC2A, PRRT1, PRRT2, PRSS2, PRSS55, PRTFDC1, PRTN3, PSEN1, PSG5, PSIP1, PSMA4, PSMB5, PSMB6, PSMB8, PSMB9, PSMD12, PSMD7, PSMD9, PSMG1, PSORS1C1, PSTPIP1, PTBP1, PTCH1, PTEN, PTGER2, PTGER4, PTGES, PTGS1, PTGS2, PTH, PTHLH, PTK2, PTK2B, PTMA, PTN, PTPN11, PTPN14, PTPN2, PTPN22, PTPRC, PTPRD, PTPRJ, PTPRK, PTPRU, PTX3, PUF60, PXK, PYCARD, PYDC1, PYGM, QPCT, QPCTL, QRICH2, R3HDM2, RAB14, RAB27B, RAB40B, RAB8A, RABEP1, RABEPK, RABGEF1, RAC1, RAC2, RAD51B, RAF1, RAG1, RAG2, RAMP2, RAP1A, RAP2A, RAPH1, RARA, RARB, RARG, RARRES2, RASD1, RASGRP1, RASGRP2, RASL12, RAVER1, RB1, RBFOX1, RBM45, RBP2, RBP4, RBPJ, RCAN1, RCAN3, RCHY1, RCOR1, RDX, RECK, REG1A, REL, RELA, REM1, REN, RET, RETN, REV3L, REXO1, RFC1, RGCC, RGMB, RGS1, RGS12, RHBDF2, RHCE, RHO, RIMS2, RIPK1, RIPOR2, RIT2, RMC1, RMDN1, RMDN2, RMDN3, RNASE1, RNASE2, RNASE3, RNASEH2A, RNASEH2B, RNASEH2C, RNASET2, RNF115, RNF19A, RNF2, RNF5, RO60, ROBO1, ROBO3, ROPN1L, RORA, RORC, ROS1, RPL17, RPL17-C18orf32, RPL37A, RPP14, RPP21, RPS18, RPS19, RPS4X, RPS6KA3, RPS6KA4, RPS6KA5, RPS6KB1, RPS6KB2, RPSA, RRAS, RREB1, RRM2, RSBN1, RSPO2, RTKN2, RTL1, RUNX1, RUNX2, RXRA, RYR1, S100A1, S100A10, S100A11, S100A12, S100A4, S100A8, S100A9, S100B, S1PR1, S1PR2, S1PR3, SAA1, SAA2, SAA4, SAAL1, SACM1L, SAMD9, SAMHD1, SAPCD1, SAR1A, SARDH, SAT1, SATB2, SCD, SCD5, SCG2, SCGN, SCLY, SCO2, SDC1, SDC2, SDC3, SDC4, SDF2L1, SEC14L2, SEC61A1, SELE, SELENOS, SELL, SELP, SEMA3A, SEMA3C, SEMA4A, SEMA4D, SEMA6A, SEMA6B, SEMA7A, SENP1, SERPINA1, SERPINA3, SERPINB2, SERPINC1, SERPINE1, SERPINF1, SERPINF2, SERPINH1, SESN2, XPNPEP3
Column: medi-103-e36722-s031.docx-0-Targets_name_3

Genes (574): ABCG2, ACAT1, ADH1B, ALDOB, ALMS1, APOC3, B2M, BCAS1, BLTP3A, BPIFA2, CAPN1, CDC42BPG, CLDN16, CLTC, CRIPTO, CRIPTO3, CSH1, CSH2, EIF2AK3, ERCC8, ETV5, FABP2, FBP1, FUZ, GJA4, GNAS, HAS2, HBG1, HBG2, HMBS, HMGCL, HNF4A, HSPA9, IFNL3, KCNK3, KHK, MAOA, MPRIP, NCOR2, NR3C2, OIT3, PC, PERCC1, PHKA2, PHKG2, PLA2G7, PRPSAP1, PRPSAP2, PSPH, PSPN, RAPGEF5, RIDA, RIPK3, RRBP1, SARS2, SELENBP1, SERPINA5, SERPINF2, SERPINH1, SETD2, SETMAR, SF3B6, SFMBT1, SFRP1, SFRP2, SFRP4, SFRP5, SFTA2, SFTPA2, SFTPD, SGCA, SGCG, SGCZ, SGSM3, SH2B1, SH2B3, SH2D1A, SH3BP2, SH3BP4, SH3PXD2A, SHBG, SHCBP1, SHH, SHLD2, SIAE, SIGIRR, SIGLEC1, SIGLEC7, SIGLEC9, SIK1, SIPA1L3, SIRPA, SIRT1, SIRT6, SKIC2, SLAMF1, SLC11A1, SLC12A1, SLC12A3, SLC12A9, SLC13A3, SLC14A2, SLC16A3, SLC16A4, SLC16A9, SLC17A1, SLC17A2, SLC17A3, SLC17A4, SLC17A5, SLC17A6, SLC19A1, SLC20A1, SLC22A1, SLC22A11, SLC22A12, SLC22A2, SLC22A4, SLC22A5, SLC22A6, SLC22A7, SLC22A8, SLC22A9, SLC23A1, SLC25A12, SLC25A26, SLC28A2, SLC2A1, SLC2A3, SLC2A6, SLC2A9, SLC37A4, SLC38A1, SLC3A2, SLC40A1, SLC44A4, SLC46A1, SLC47A1, SLC4A1, SLC4A1AP, SLC52A1, SLC52A2, SLC5A2, SLC5A5, SLC5A6, SLC5A7, SLC5A8, SLC6A11, SLC6A2, SLC7A4, SLC7A5, SLC7A9, SLC8A3, SLCO1C1, SLCO6A1, SLIT3, SLPI, SLURP1, SMAD1, SMAD3, SMAD7, SMG1, SMG7, SMIM40, SMO, SMOX, SMPD1, SMR3A, SMS, SMTNL2, SMUG1, SNAI1, SNAI2, SNAPIN, SNCA, SNW1, SNX17, SOAT1, SOCS1, SOCS2, SOCS3, SOD1, SOD2, SOD3, SOST, SOX4, SOX5, SP1, SPA17, SPAG11A, SPAG11B, SPAG16, SPARC, SPATA2, SPESP1, SPHK1, SPHK2, SPHKAP, SPN, SPP1, SPR, SPRED2, SPRY1, SPRY2, SPSB1, SPTA1, SPTB, SPZ1, SQSTM1, SRC, SRF, SRGAP1, SRL, SRP54, SRSF11, SRY, SSB, SSRP1, SST, SSTR4, ST6GAL1, ST6GALNAC5, STAG1, STAT1, STAT3, STAT4, STAT5A, STAT5B, STAT6, STATH, STC2, STEAP4, STIM1, STING1, STRA6, STS, STXBP3, STXBP6, SUB1, SULT2A1, SUMO1, SUMO2, SUMO3, SUMO4, SUOX, SUPT20H, SYBU, SYNGAP1, SYNGR1, SYNM, SYT1, SYVN1, TAB2, TAC1, TAC4, TACR1, TACR2, TACR3, TADA1, TAGAP, TAGLN, TAL1, TAP1, TAP2, TAPBP, TARP, TAT, TAX1BP3, TBC1D9, TBCA, TBL2, TBPL1, TBX1, TBX21, TBX3, TBX5, TBXAS1, TCEA1, TCF19, TCF3, TCF7L2, TCN2, TCP11L1, TCTA, TEC, TEF, TEK, TEP1, TERF2, TERF2IP, TERT, TESPA1, TET1, TF, TFDP1, TFEB, TFF1, TFF2, TFF3, TFPI2, TG, TGFA, TGFB1, TGFB2, TGFB3, TGFBI, TGFBR1, TGIF1, TGM2, TH, THBD, THBS1, THEMIS, THNSL2, THOP1, THY1, TIA1, TICAM2, TIE1, TIGIT, TIMD4, TIMELESS, TIMP1, TIMP2, TIMP3, TINAGL1, TIPE2, TIRAP, TKTL1, TLE3, TLR1, TLR10, TLR2, TLR3, TLR4, TLR5, TLR7, TLR8, TLR9, TM7SF2, TMED2, TMED7, TMED7-TICAM2, TMEM147, TMEM158, TMEM171, TMEM179, TMEM187, TMEM235, TMEM60, TMPO, TMPRSS13, TMPRSS2, TMPRSS5, TNC, TNF, TNFAIP2, TNFAIP3, TNFRSF10A, TNFRSF10B, TNFRSF11A, TNFRSF11B, TNFRSF12A, TNFRSF13C, TNFRSF14, TNFRSF17, TNFRSF18, TNFRSF1A, TNFRSF1B, TNFRSF25, TNFRSF4, TNFRSF6B, TNFRSF8, TNFRSF9, TNFSF10, TNFSF11, TNFSF12, TNFSF12-TNFSF13, TNFSF13, TNFSF13B, TNFSF14, TNFSF15, TNFSF4, TNFSF9, TNIP1, TNIP3, TNNC1, TNNI3, TNPO3, TNXB, TP53, TP63, TP73, TPD52, TPH2, TPI1, TPMT, TPO, TPP1, TPPP, TPSAB1, TPST1, TPT1, TRA, TRAF1, TRAF3, TRAF3IP2, TRAF5, TRAF6, TRAP, TRB, TRD, TREH, TREM1, TREM2, TREX1, TRG, TRIM10, TRIM15, TRIM21, TRIM26, TRIM3, TRIM31, TRIM38, TRIM39, TRIM39-RPP21, TRIM40, TRIM46, TRIM54, TRPC1, TRPC5, TRPM2, TRPM3, TRPS1, TRPV1, TRPV2, TRPV4, TSBP1, TSC22D3, TSLP, TSPAN5, TSPO, TTC38, TTN, TTR, TXN, TXNDC5, TXNIP, TXNRD1, TYK2, TYMP, TYMS, TYRO3, TYROBP, TYRP1, UBASH3A, UBASH3B, UBE2L3, UBE2N, UBE2Q2, UBL5, UBTF, UCN, UCN2, UCN3, UCP2, UGCG, UGT1A1, UGT1A10, UGT1A4, UGT1A6, UGT1A7, UGT1A8, UHRF1, UMOD, UNC5B, UNC5C, UNG, UPK3B, UQCC2, UQCRFS1, URI1, USO1, USP18, UTRN, UTS2R, VARS1, VARS2, VAV1, VCAM1, VDAC1, VDR, VEGFA, VEGFC, VEGFD, VIL1, VIM, VIP, VIPR1, VPREB1, VPS37C, VPS51, VPS52, VSIG4, VSTM1, VTCN1, VTN, VWA7, VWF, WARS1, WARS2, WDFY4, WDHD1, WDR1, WDR11, WDR26, WDR27, WDR72, WHR1, WIF1, WNK1, WNT1, WNT10B, WNT16, WNT3, WNT3A, WNT5A, WNT5B, WRN, XBP1, XCL1, XDH, XIAP, XPNPEP3, XPR1, XRCC1, XRCC4, YAP1, YME1L1, YWHAZ, YY1, ZAP70, ZBTB16, ZBTB38, ZBTB7A, ZC3H12A, ZC3HC1, ZCCHC2, ZDHHC2, ZFP36, ZFP42, ZFYVE9, ZGLP1, ZKSCAN4, ZMYM3, ZMYM6, ZNF175, ZNF292, ZNF302, ZNF334, ZNF365, ZNF391, ZNF423, ZNF469, ZNF512, ZNF513, ZNF518B, ZNF595, ZNF644, ZNF679, ZNRD2, ZPBP2, ZSCAN26, ZSCAN31
Column: medi-103-e36722-s031.docx-0-Targets_name_4

Paper: PMC10766312
